Paper: PMC3823795
Source: Rummagene, which extracts columns of genes from supplementary tables. Genes are given as human symbols even where the study used another organism, and not in the table's order.

Column: pone.0078605.s002.xls-Test_set-Gene_symbol
Caption: are also indicated. The test set peptides are provided in a similar way in **Table S2**  List of the peptides of the test set. Information includes their origin, their cumulative count of amino acids N, Q, E and Y, W, F, respectively, and their individual classifications according to the respective prediction. A detailed legend is given in a separate sheet of the Excel file.(XLS)  Click here for additional data file
Genes (844): ABCA3, ABCB10, ABCC1, ABCC3, ABCC6, ACAN, ACKR5, ACTA1, ACTA2, ACTB, ACTG1, ACTG2, ACVR1, ACVR2A, ACVRL1, ADAM15, ADAM17, ADAM21, ADAMTS13, ADCY5, ADCY7, ADCY9, ADD1, ADGRB1, ADGRB3, AGO3, AGTR1, AHSG, AIM2, AIRE, AKT3, ALB, ALPP, ALX1, AMELX, AMFR, ANXA1, ANXA11, ANXA5, APC, APOH, AQP4, ASGR1, ASGR2, ASIC2, ATF2, ATP1A4, ATP2B2, ATP5F1B, ATP7A, ATP8A1, ATP8A2, ATP8B2, AXIN1, AXIN2, B3GAT2, BAGE5, BAX, BCKDHA, BCL10, BDKRB2, BMPR1A, BMPR2, BPI, BRAF, BRCA2, BTN1A1, C1QA, C1QB, C1QC, CACNA1A, CACNA1C, CACNA1D, CACNA1G, CACNA1H, CACNA1S, CACNA2D1, CALD1, CALR, CALY, CAMK4, CASP8AP2, CAST, CBX1, CBX8, CCKAR, CCNE2, CCR5, CCR7, CD151, CD19, CD69, CD82, CDC7, CDH12, CDH18, CDH8, CDK13, CEACAM1, CEBPD, CENPA, CENPB, CENPC, CENPE, CENPF, CFTR, CGB2, CHAF1B, CHD3, CHD4, CHD5, CHEK1, CHEK2, CHRM1, CHRM2, CHRM4, CHRM5, CHRNA10, CHRNA2, CHRNA4, CHRNE, CLCN1, CLCN2, CLDN5, CLSTN1, CLTB, CNGA1, CNOT7, COL4A3, CORIN, CPT1A, CR2, CREBBP, CRYAB, CSF1R, CSN1S1, CSNK2A1, CTSG, CXCR5, CYBB, CYP11A1, CYP17A1, CYP1A2, CYP21A2, CYP2A6, CYP2A7, CYP2C18, CYP2C19, CYP2C9, CYP2D6, DAZ2, DBT, DCC, DCX, DDC, DDOST, DDR1, DDR2, DES, DHX9, DLAT, DLC1, DLG1, DLL3, DLL4, DLST, DMBT1, DMTN, DNAJC8, DNM1, DPAGT1, DRD1, DRD4, DRD5, DSCAM, DSG1, DSG2, DSG3, DSP, DUT, EDNRA, EGFR, EIF2AK3, EIF4E, EIF4EBP1, EIF4EBP3, ELANE, ELK1, ENO1, ENO2, EP300, EPHA1, EPHA2, EPHA3, EPHA4, EPHA5, EPHA7, EPHA8, EPHB2, EPHB3, EPHB4, EPPK1, ERBB2, ERBB3, ERBB4, ERF, ERV3-1, ESR1, ESR2, ETS1, EXOSC10, EXOSC2, EXOSC7, EXOSC9, EZR, F2, F5, FAS, FBL, FBLL1, FBN1, FBN2, FER, FGA, FGFBP1, FGFR1, FGFR3, FGFR4, FGR, FKBP1A, FKBP8, FLCN, FLG, FLI1, FLT1, FLT3LG, FOXO1, FOXO4, FOXP3, FPR1, FRAT1, FTCD, FTH1, FYN, GAB1, GABRA3, GABRB2, GABRE, GAD1, GAD2, GAGE12F, GAPDH, GAST, GBP6, GHR, GJA5, GJA8, GJA9, GJB1, GLRB, GPI, GPR50, GRIK4, GRIN1, GRIN2A, GRK5, GUCY2C, GUCY2D, GUCY2F, GYS1, H1-0, H1-1, H1-10, H1-2, H1-3, H1-4, H1-5, H2AC14, H2AC20, H2AC6, H2BC14, H2BC17, H2BC18, H3-4, H4C1, H4C7, HACD1, HARS1, HAS1, HCK, HDAC2, HLA-A, HLA-B, HLA-C, HLA-DQB1, HLA-DRB1, HLA-DRB4, HMGA1, HMGB1, HMGXB4, HNF1A, HNRNPA1, HNRNPA1L2, HNRNPA2B1, HNRNPA3, HNRNPAB, HNRNPD, HOXB6, HOXC6, HOXD4, HOXD8, HRNR, HSP90AB1, HSPA5, HSPA8, HSPB1, HSPD1, HTR3A, IARS1, ICA1, IFI16, IFNA1, IFNA14, IFNA2, IFNA4, IFNAR2, IFNB1, IFNG, IFNW1, IGFBP1, IL10RA, IL12RB2, IL2RB, IL2RG, INS, INSR, INSRR, IRS1, IRS2, IRX5, ITGB4, ITGB5, ITK, ITPR3, JUND, KARS1, KCNA4, KCNA5, KCNE2, KCNJ11, KCNJ12, KCNJ16, KCNJ2, KCNJ3, KCNJ8, KCNK4, KDR, KIF11, KIR2DL1, KIR2DS3, KIR3DL2, KIT, KLF11, KLF7, KLHL12, KLHL7, KPNB1, KRT14, KRT15, KRT18, KRT19, KRT35, KRT4, KRT5, KRT6A, KRT76, KRT81, KRTAP10-11, KRTAP10-9, KRTAP4-2, KRTAP4-5, KTN1, LAT, LEF1, LMNA, LMNB1, LMNB2, LPA, LPAR1, LRRC7, LSAMP, LTF, LTK, LUC7L, LUC7L2, LYN, MADD, MAGEA10, MAP2K1, MAP2K2, MAP2K6, MAPK11, MAPK13, MAPK7, MAPKAPK2, MAPT, MARCKS, MARCKSL1, MARCO, MAZ, MBD2, MBD4, MBP, MCAM, MCF2, MED23, MERTK, MET, METTL1, MEX3D, MGA, MGP, MIP, MLH1, MLH3, MMD, MMP1, MMP3, MPHOSPH8, MPHOSPH9, MPO, MS4A1, MSH2, MSH3, MSH6, MST1R, MTHFS, MTOR, MUC16, MUC5B, MYBL2, MYH13, MYH4, MYH7, MYLK, MYO10, MYO5A, NBN, NCAM1, NDRG2, NECTIN1, NECTIN2, NEFH, NEFM, NFATC4, NFIX, NFKBIA, NNT, NOAZFP, NOP2, NPHS2, NPIPB3, NPM1, NPR1, NR4A1, NRF1, NRG1, NRG3, NRXN2, NTRK1, NTRK2, NTRK3, NUCLEOLIN, NUMA1, NUP153, NUP210, NUP62, OPRD1, OPRM1, P2RX2, P2RX7, PADI3, PADI4, PAIP1, PAK1, PALM, PAM, PAPSS1, PAX5, PCDHA5, PCDHA6, PCDHAC2, PCDHB13, PCDHB16, PCDHB4, PCDHB6, PCDHB9, PCDHGA3, PCDHGA4, PCDHGA5, PCDHGB4, PCDHGB7, PCNA, PDC, PDGFRA, PDGFRB, PDHA1, PDHX, PDIA3, PDK1, PDPK1, PEX13, PGA3, PGM1, PGR, PHKA1, PIAS1, PIGR, PIK3CA, PIK3R1, PIP4K2C, PKD2, PKM, PLA2G4A, PLCB3, PLCG1, PLEC, PLG, PLGLB2, PLSCR1, PLSCR4, PLXNA3, PML, PMS1, POLR1A, POLR1B, POLR2A, POLR2B, POLR2C, POLR2F, POLR3A, POLR3B, POP1, POTEJ, POU1F1, POU3F3, PPFIA1, PPFIA2, PPFIA3, PPP1CB, PPP1CC, PPP1R1A, PPP1R1B, PPP1R2, PRAMEF5, PRB3, PRDM2, PRDM9, PRDX1, PRH1, PRICKLE3, PRKACB, PRKCA, PRKCB, PRKCD, PRKCG, PRKCI, PRKCQ, PRKCSH, PRKDC, PRPH, PRTN3, PSEN2, PSG4, PSG7, PSG8, PSME3, PTH2R, PTPN1, PTPN12, PTPN4, PTPRA, PTPRB, PTPRC, PTPRD, PTPRF, PTPRH, PTPRK, PTPRM, PTPRN, PTPRN2, PTPRR, PTPRU, PTPRZ1, PXN, PYHIN1, RAB11FIP5, RAB1A, RAP1B, RARA, RB1, RBBP5, RBBP8, RBL2, REG1B, RET, RGPD8, RGS1, RGS12, RGS19, RIPK3, RO60, ROR2, ROS1, RPA1, RPA2, RPA3, RPL7, RPL9, RPLP0, RPLP1, RPLP2, RPN1, RPN2, RPP25, RPP30, RPP38, RPS10, RPS6KA1, RPS6KA2, RPS6KA3, RPS6KA4, RPS6KB1, RUVBL1, RYK, RYR1, RYR2, RYR3, SCD, SCN4A, SCN9A, SELL, SEMA3D, SEMA4D, SEPSECS, SGCA, SLAMF1, SLC12A1, SLC12A3, SLC15A1, SLC1A6, SLC26A4, SLC30A3, SLC4A1, SLC5A3, SLC5A5, SLC6A17, SLC9A1, SLC9A3, SMAD9, SMAP1, SNAP25, SNRNP70, SNRPA, SNRPA1, SNRPB, SNRPB2, SNRPC, SNRPD1, SNRPD2, SNRPD3, SNRPF, SNRPN, SNTA1, SON, SOX13, SP100, SP140, SP4, SPARC, SPINK1, SPP1, SPTAN1, SRC, SREBF1, SRF, SRP54, SRP68, SRP72, SRRM2, SRSF1, SRSF2, SRSF3, SRSF4, SRSF5, SRSF6, SRSF9, SRY, SSB, SSNA1, SSTR4, SSX1, STATH, STK11, STMN4, STOM, STRN3, STX7, SYNJ2BP, SYT3, SYT5, SYT7, TAF15, TAPBP, TARS1, TARS3, TCF4, TCF7L1, TCF7L2, TCHH, TEAD1, TEK, TFPI2, TFRC, TGFBR2, THBD, TLE1, TMPO, TNF, TNFRSF10A, TNFRSF10B, TNFRSF10D, TNFRSF11A, TNFRSF4, TNFRSF8, TNFSF13B, TNNT1, TNNT2, TNRC6A, TOMM70, TOP1, TOP2A, TOP2B, TP53, TPH1, TPM1, TPO, TPR, TRAM1, TRIM21, TRIM28, TRIOBP, TRPC3, TRPC4, TRPC5, TRPC7, TRPM1, TRPM2, TRPM3, TSHR, TUBA1B, TUBA3C, TUBB, TXK, TYRO3, UBTF, UGT1A1, UGT1A10, UGT1A3, UGT1A4, UGT1A5, UGT1A6, UGT1A7, UGT1A8, UGT1A9, UGT2B11, UPK3A, VCX, VCX3A, VIM, VPS72, VRK2, WASF3, XRCC5, XRCC6, YBX1, YBX2, YWHAG, ZFP28, ZIC3, ZIC5, ZNF10, ZNF133, ZNF146, ZNF155, ZNF175, ZNF177, ZNF180, ZNF195, ZNF205, ZNF208, ZNF212, ZNF214, ZNF221, ZNF225, ZNF229, ZNF230, ZNF234, ZNF260, ZNF268, ZNF273, ZNF274, ZNF275, ZNF283, ZNF284, ZNF300, ZNF341, ZNF347, ZNF350, ZNF41, ZNF416, ZNF419, ZNF44, ZNF484, ZNF514, ZNF528, ZNF550, ZNF563, ZNF570, ZNF589, ZNF597, ZNF667, ZNF670, ZNF680, ZNF699, ZNF747, ZNF75A, ZNF764, ZNF773, ZNF777, ZNF780B, ZNF79, ZNF84, ZNF93

Column: pone.0078605.s001.xls-Training_set-GeneSymbol
Caption: the peptides of the training set along with their measured signals are listed in **Table S1**  List of the peptides of the training set. Information includes their origin, their signal intensities measured after staining with IVIG, their MHC binding predictions, their cumulative count of amino acids N, Q, E and Y, W, F, respectively, and their individual classifications according to the respective prediction. A detailed legend is given in a separate sheet of the Excel file.(XLS)  Click here for additional data file
Genes (848): ABCA3, ABCB1, ABCC8, ABCC9, ABL2, ACACB, ACAN, ACTA1, ACTG1, ACTG2, ACVR1, ACVR1B, ACVR2A, ACVRL1, ADAM12, ADAM15, ADAMTS13, ADCY6, ADCY7, ADCY8, ADD3, ADGRB1, ADGRB2, ADGRB3, ADRB2, AGTR1, AHSG, AIM2, AIRE, ALB, ALDH3A2, ALX1, AMBP, AMFR, ANXA1, ANXA11, ANXA5, AP2M1, APC, APOH, AQP4, ARAF, ASGR1, ASGR2, ATP10B, ATP11A, ATP11B, ATP1A4, ATP2A3, ATP2B4, ATP8A1, ATP8B1, ATRN, AURKA, AXIN1, AXIN2, AXL, BAX, BCL10, BCL2, BFSP1, BMPR1A, BMPR1B, BMPR2, BPI, BRAF, BRCA2, BRPF1, BTN1A1, C1QA, C1QB, C1QC, CACNA1A, CACNA1D, CACNA1E, CACNA1F, CACNA1G, CACNA1S, CACNA2D1, CACNB1, CALD1, CALR, CAMK2G, CAMK4, CASP8AP2, CASR, CAST, CAV1, CCKBR, CCND1, CCNE1, CCR2, CCR4, CCR6, CD151, CD22, CD247, CD6, CD69, CDH10, CDH6, CDK1, CDK11B, CDK4, CDK6, CDK7, CDKL5, CDKN1B, CEACAM1, CENPA, CENPB, CENPC, CENPE, CENPF, CFTR, CHD3, CHD4, CHD5, CHD6, CHEK1, CHEK2, CHGA, CHRM2, CHRNB1, CHRNB2, CLCNKB, CLN8, CLSTN1, CMKLR1, CNOT7, COL4A3, CPT1A, CR2, CREB1, CREBBP, CRK, CRYAB, CSF1R, CSF3R, CSN2, CTLA4, CTNNB1, CTSG, CYP11A1, CYP17A1, CYP1A2, CYP21A2, CYP2A6, CYP2A7, CYP2C18, CYP2C19, CYP2C9, CYP2D6, DAP, DAZ2, DAZL, DBT, DCC, DCX, DDC, DDOST, DES, DHX9, DLAT, DLC1, DLG1, DLG4, DLST, DMBT1, DMTN, DNAJC8, DNM1, DRD1, DRD4, DRD5, DSC3, DSCAM, DSG1, DSG3, DYRK1B, EDNRA, EGFR, EIF2AK3, EIF4E, ELANE, ENO1, ENO2, EP300, EPB42, EPHA1, EPHA2, EPHA4, EPHA5, EPHA7, EPHA8, EPHB2, EPHB3, EPHB4, EPHB6, EPOR, EPPK1, ERBB2, ERF, ERV3-1, ESR1, EXOSC10, EXOSC2, EXOSC7, EXOSC9, EZR, F2, F5, F8, FAS, FAT1, FBL, FBN1, FCAR, FCGR2C, FGA, FGFBP1, FGFR1, FGFR2, FKBP1A, FKBP8, FLCN, FLG, FLI1, FLNC, FLT1, FLT3, FLT4, FOXO4, FOXP3, FTCD, FTH1, GAB1, GABBR1, GABRA1, GABRA2, GABRA4, GABRA6, GABRB1, GABRP, GABRR2, GAD1, GAD2, GADD45B, GCH1, GCNT2, GJA1, GJA3, GJA8, GJA9, GJB1, GJB2, GNAT2, GNRHR, GPI, GPR50, GRIA1, GRIA4, GRIK1, GRIN1, GRIN2B, GRM1, GRM5, GSK3A, GUCY2C, GUCY2D, GUCY2F, GYPC, GYS2, H1-0, H1-10, H1-3, H1-4, H1-5, H2AC14, H2AC20, H2BC14, H2BC18, H3-4, H4C1, H4C7, HACD1, HARS1, HAS1, HCN2, HDAC2, HDAC3, HLA-A, HLA-B, HLA-C, HLA-DQB1, HLA-DRB1, HLA-DRB4, HMGB1, HMGXB4, HNF1A, HNRNPA1L2, HNRNPA2B1, HNRNPAB, HNRNPD, HOXA4, HOXB6, HOXC6, HRH1, HRH2, HRNR, HSPA5, HSPA8, HSPD1, HTN1, HTR1B, IARS1, ICA1, IFI16, IFNA1, IFNA2, IFNA4, IFNA5, IFNB1, IFNG, IFNW1, IGF1R, IGF2R, IGFBP1, IKBKB, IL10RA, IL10RB, IL4R, IL7R, IL9R, INCENP, INS, INSR, IRS1, ITGA4, ITGA5, ITGA7, ITGAD, ITGB2, ITGB4, ITPR2, KARS1, KAT6B, KCNA2, KCNA3, KCNA4, KCNA5, KCNB1, KCND2, KCNE2, KCNJ3, KCNJ5, KCNK10, KDR, KIF11, KIF3B, KIR2DL1, KLHL12, KLHL7, KLRC1, KLRK1, KPNB1, KRT15, KRT18, KRT19, KRT35, KRT4, KRT5, KRT6A, KRT76, KRT81, KRTAP4-5, KRTAP9-7, KTN1, L1CAM, LAT, LEF1, LGALS3, LHCGR, LIFR, LIPE, LMNA, LMNB1, LMNB2, LPA, LPAR4, LRP1, LRRC7, LSAMP, LTBR, LTF, LTK, LUC7L, MADD, MAN1A1, MAN2A1, MAP2, MAP2K1, MAP2K3, MAP2K4, MAPK13, MAPK9, MAPKAPK2, MAPT, MARCKS, MARCKSL1, MAZ, MBD4, MBP, MCAM, MED23, MEF2A, MEF2D, MERTK, MET, MLH1, MLH3, MLNR, MMP1, MMP3, MPHOSPH10, MPHOSPH8, MPHOSPH9, MPL, MPO, MRE11, MS4A1, MSH2, MSH3, MSH6, MST1R, MTHFS, MUC1, MUC16, MUC5B, MYBL2, MYBPC3, MYCN, MYH13, MYH4, MYH7, MYH9, MYL2, MYLK, MYO10, NBN, NECTIN2, NEDD4L, NEFH, NEK2, NEO1, NFATC1, NFATC2, NFKBIA, NFKBIB, NFKBIE, NNT, NOAZFP, NOP2, NPIPB3, NPM1, NPR1, NRG1, NRG2, NRG3, NRP1, NRXN2, NTRK1, NTRK2, NTRK3, NUCLEOLIN, NUMA1, NUP153, NUP210, NUP62, OPRD1, OPRM1, P2RY1, P2RY4, PADI4, PAIP1, PAK1, PALM, PAX5, PCDHA1, PCDHA13, PCDHA5, PCDHA6, PCDHA7, PCDHAC1, PCDHB13, PCDHB15, PCDHB5, PCDHB6, PCDHGA5, PCDHGB4, PCDHGB5, PCNA, PDC, PDCD4, PDE3B, PDGFRA, PDGFRB, PDHA1, PDHA2, PDHX, PDIA3, PEBP1, PEX13, PFKFB3, PGM1, PGR, PHKA1, PHKB, PIAS1, PIGA, PIK3CA, PIN1, PIP4K2B, PIP4K2C, PKLR, PKM, PLCB1, PLG, PLSCR1, PLSCR3, PLXNA3, PML, PMP2, PMS1, POLR1A, POLR1B, POLR2A, POLR2B, POLR2C, POLR3A, POLR3B, POP1, POTEE, POTEJ, POU3F3, POU5F1, PPFIA1, PPFIA2, PPFIA3, PRAMEF5, PRB3, PRB4, PRDM2, PRDM9, PRDX1, PRDX5, PRH1, PRKACA, PRKAR2A, PRKCA, PRKCB, PRKCE, PRKCI, PRKD1, PRKD2, PRLR, PROC, PRTN3, PSEN1, PSG2, PSG4, PSG7, PSG8, PSME3, PTH1R, PTK2, PTK2B, PTK6, PTK7, PTPN11, PTPN12, PTPN4, PTPRB, PTPRC, PTPRF, PTPRG, PTPRH, PTPRJ, PTPRK, PTPRN, PTPRN2, PTPRR, PTPRU, PTPRZ1, RAB11FIP5, RAF1, RAPSN, RARA, RBL2, RCSD1, RDX, REG1B, RET, RGCC, RGPD8, RGS12, RGS16, RHOQ, RIPK3, RO60, ROR1, ROR2, RPA1, RPA2, RPA3, RPL7, RPL9, RPLP0, RPLP1, RPLP2, RPN1, RPN2, RPP25, RPP30, RPP38, RPS10, RPS6KA1, RPS6KA6, RPS6KB1, RPS6KB2, RUVBL1, RYR1, RYR2, RYR3, S1PR1, SCN2A, SCN3B, SCN7A, SCN9A, SEC63, SELL, SEMA6B, SEPSECS, SGK1, SHC1, SLC11A1, SLC12A2, SLC12A3, SLC16A7, SLC18A2, SLC29A2, SLC2A5, SLC34A1, SLC3A1, SLC5A4, SLC5A5, SLC6A2, SLC8A1, SLC9A2, SLC9A3, SMAD5, SMAD7, SMAD9, SMAP1, SNRNP70, SNRPA, SNRPA1, SNRPB, SNRPB2, SNRPC, SNRPD1, SNRPD2, SNRPD3, SNRPE, SNRPF, SNRPG, SNRPN, SON, SORL1, SOX13, SP100, SPN, SPP1, SPTAN1, SREBF1, SREBF2, SRP54, SRP68, SRP72, SRRM2, SRSF1, SRSF2, SRSF3, SRSF4, SRSF5, SRSF6, SSB, SSNA1, SSTR3, SSX1, STAR, STAT3, STAT6, STK11, STMN1, STMN4, STRN3, STX7, SYT1, SYT4, SYT5, SYT7, SYT9, TAF1, TAF11, TAPBP, TARS1, TCF7L1, TCF7L2, TCHH, TEAD1, TEK, TFPI, TFRC, TGFBR1, TGFBR2, TH, THBD, TLE1, TMPO, TMPRSS2, TMPRSS3, TNF, TNFRSF1A, TNFRSF9, TNFSF13B, TNNT2, TNRC6A, TOMM70, TOP1, TOP2A, TOP2B, TP53, TPO, TPR, TPSB2, TRIM21, TRIM28, TRIOBP, TRPC3, TRPC6, TRPM1, TRPM2, TRPM3, TSC2, TSHR, TSPAN16, TUBA1B, TUBA3C, TUBB, TYRO3, UBTF, UGT1A1, UGT1A10, UGT1A3, UGT1A4, UGT1A5, UGT1A6, UGT1A7, UGT1A8, UGT1A9, UGT2B11, USO1, UTS2R, VAMP3, VIM, VIPR1, VLDLR, VRK2, XRCC5, XRCC6, YBX1, YBX2, YTHDC1, YWHAE, ZBTB16, ZC3H13, ZFP28, ZIC1, ZNF10, ZNF100, ZNF133, ZNF146, ZNF155, ZNF175, ZNF177, ZNF180, ZNF195, ZNF205, ZNF212, ZNF214, ZNF221, ZNF224, ZNF225, ZNF229, ZNF230, ZNF232, ZNF234, ZNF260, ZNF268, ZNF274, ZNF275, ZNF283, ZNF300, ZNF350, ZNF41, ZNF416, ZNF417, ZNF419, ZNF44, ZNF443, ZNF45, ZNF484, ZNF514, ZNF528, ZNF550, ZNF570, ZNF589, ZNF595, ZNF597, ZNF658, ZNF670, ZNF680, ZNF729, ZNF747, ZNF75A, ZNF764, ZNF773, ZNF777, ZNF780A, ZNF780B, ZNF79, ZNF836, ZNF84, ZNF91, ZNF93, ZNF99, ZP3
